Paper: PMC9548565 (part 4 of 5)
Source: Rummagene, which extracts columns of genes from supplementary tables. Genes are given as human symbols even where the study used another organism, and not in the table's order.

Column: Table2.XLSX-Table_S2_5-Unnamed_12
Caption: Click here for additional data file
Genes (1811): ABCC11 ABCC12 ABCD2 ABCE1 ABCF2 ABCG8 ABHD17A ABHD2 ABRA ACAT2 ACE ACOT7 ACSL1 ACSL6 ACTC1 ACTL6B ACTR10 ACTR5 ACTRT3 ADAM11 ADAM28 ADCY4 ADD2 ADGRF3 ADIG ADO ADRA1A ADRM1 ADSS2 ADTRP AFAP1 AFF3 AFG1L AGBL2 AGBL5 AGER AGFG1 AGPAT1 AGPAT2 AGPAT3 AGTPBP1 AHCY AHI1 AIFM2 AIMP1 AK6 AKAP1 AKAP11 AKAP14 AKAP6 AKNA AKR1D1 ALB ALDH1A2 ALG9 ALMS1 ALPI ALX1 AMN1 AMPD1 ANGEL1 ANK3 ANKAR ANKFN1 ANKRD1 ANKRD13A ANKRD34C ANKRD42 ANKRD54 ANKRD55 ANKRD61 ANKS1B ANO4 ANTXRL AP2B1 AP3B1 APOA5 APOBEC4 AQP11 AQP9 ARG2 ARHGAP19 ARHGAP24 ARHGAP30 ARHGAP33 ARHGEF39 ARID2 ARID3A ARIH1 ARL2BP ARL3 ARL6IP6 ARL9 ARMC12 ART5 ASAP2 ASB1 ASB10 ASB5 ASCC2 ASF1B ASH2L ASNS ASPM ASPSCR1 ASTE1 ASXL3 ATAD2 ATF3 ATF7IP2 ATG10 ATG4D ATL1 ATOSB ATOX1 ATP1A4 ATP4A ATP7B ATP8B3 ATPAF2 ATXN2L ATXN3 AURKA AURKAIP1 AURKB AXDND1 AZGP1 B4GALNT1 B9D1 BAG4 BAG5 BAG6 BAZ1A BBS9 BCL11A BCL2A1 BCL2L13 BCL2L14 BEST3 BIRC5 BLNK BLTP3A BMP5 BOLL BORCS6 BPIFA2 BPNT2 BRAF BRINP1 BRMS1 BSN BSPRY BTAF1 BTBD1 BTBD10 BUB1 C1GALT1 C2CD3 CA2 CAB39L CABCOCO1 CABYR CACNA2D1 CACNA2D4 CACNB4 CACNG2 CAGE1 CALCOCO2 CALM2 CALM3 CALN1 CAMK2A CAMK4 CAMKV CAMSAP2 CAPN11 CAPS2 CAPZB CARD11 CARM1 CARS1 CAST CATSPERD CATSPERT CBY1 CC2D2B CCDC116 CCDC126 CCDC136 CCDC141 CCDC146 CCDC148 CCDC15 CCDC150 CCDC152 CCDC171 CCDC178 CCDC18 CCDC185 CCDC186 CCDC191 CCDC27 CCDC28A CCDC30 CCDC34 CCDC42 CCDC62 CCDC63 CCDC74B CCDC81 CCDC82 CCDC83 CCDC85A CCDC86 CCDC88A CCDC89 CCDC91 CCER1 CCIN CCN6 CCNA1 CCNB1 CCNE1 CCNF CCNH CCNK CCNO CCNY CCP110 CCR6 CCSER2 CCT3 CCT8L2 CCZ1 CD109 CD164L2 CD40 CD70 CD96 CDADC1 CDC14A CDC20 CDC20B CDC25C CDCA2 CDCA3 CDH12 CDH20 CDH6 CDHR4 CDK14 CDK5RAP2 CDKAL1 CDKL2 CDKL3 CDKL4 CDKN2C CDKN2D CDKN3 CDR2 CDS1 CDX1 CEBPA CELF3 CELF6 CENPC CENPE CENPL CENPP CENPQ CENPT CEP112 CEP120 CEP126 CEP128 CEP152 CEP350 CEP41 CEP43 CEP44 CEP55 CEP57 CEP57L1 CEP63 CEP72 CEP76 CEP78 CEP85L CEP95 CERS3 CERT1 CFAP206 CFAP210 CFAP221 CFAP251 CFAP263 CFAP43 CFAP45 CFAP52 CFAP58 CFAP61 CFAP70 CFAP73 CFAP91 CHAC1 CHCHD5 CHD5 CHIA CHKA CHN2 CHORDC1 CHP1 CHRNA5 CHRNB2 CHRNE CHTF18 CIDEA CIDEB CIMAP3 CIRSR CISD1 CITED4 CKAP2 CLASP1 CLCA1 CLCN1 CLDN19 CLDN4 CLEC12A CLIP1 CLIP4 CLMN CLPB CLTCL1 CLVS1 CMKLR2 CMPK1 CNGB3 CNIH2 CNIH3 CNOT1 CNOT11 CNTD1 CNTLN CNTN2 CNTN6 CNTRL COA8 COG4 COG7 COG8 COIL COL8A2 COLQ COPS5 COQ10B CORIN CPA6 CPAP CPEB2 CPEB3 CPEB4 CPLX4 CPM CPN1 CPNE4 CPT1B CRAT CRB1 CREM CRIP3 CRISP2 CSMD2 CSMD3 CSNK1G2 CSNK2A1 CSPG5 CTDP1 CTNNA2 CTSF CTXN1 CUL1 CUL3 CUX2 CWH43 CXCL11 CXCL8 CYLD DAW1 DAZAP1 DBF4 DCAF1 DCAF16 DCAF17 DCAF6 DCDC2 DCLK1 DCP1B DCUN1D1 DCUN1D3 DDHD1 DDI1 DDIAS DDIT3 DDX20 DDX4 DENND1B DENND2C DEPDC1 DEPDC1B DEPDC5 DERL2 DES DESI1 DET1 DEUP1 DGAT1 DGAT2 DGKB DGKH DIABLO DIAPH1 DIAPH3 DIS3 DLEC1 DLGAP2 DMRTA2 DNA2 DNAAF1 DNAAF4 DNAAF6 DNAH1 DNAH3 DNAI4 DNAI7 DNAJB1 DNAJB13 DNAJB14 DNAJB5 DNAJB6 DNAJB9 DNAJC18 DNAJC21 DNAJC27 DNAJC28 DNAL1 DNALI1 DNASE2B DNER DNHD1 DNPEP DOLK DOT1L DPY19L2 DPYSL5 DR1 DRAM1 DRAXIN DRC11 DRC11L DRC2 DRC3 DRC4 DRC9 DRD2 DRG1 DSCAML1 DSP DTL DUS2 DUSP4 DUT DYDC1 DYM DYNC2H1 DYNC2I1 DYNC2LI1 DYNLRB2 DYRK1B DYRK3 DYRK4 DZANK1 DZIP1 E2F8 EAF1 ECT2 EEF1E1 EFCAB7 EFHB EFHC1 EGR3 EHD1 EHF EIF4G3 EIF5 EIF5A EIF5A2 ELAPOR1 ELAVL3 ELF2 ELF5 ELFN2 ELL2 EMC3 EML6 ENDOD1 ENKUR ENPP3 ENTHD1 ENTPD1 ENTR1 EPB41L3 EPHA10 EPHA5 EPHA6 EPHB1 EPOP EPS8L3 EPSTI1 EQTN ERFE ERI2 ERLIN2 ERN2 ERO1B ESPL1 ESR1 ESRP2 ESYT3 ETFRF1 ETNPPL EVX2 EXD2 EXOSC8 EZH2 F13A1 F3 FABP6 FAM107A FAM107B FAM135A FAM151A FAM161A FAM167A FAM170A FAM184A FAM204A FAM216A FAM220A FAM221B FAM227A FAM3B FAM3D FAM50B FAM76A FAM78A FAM78B FAM81B FANCD2OS FANCF FANCM FAT2 FBXO24 FBXO36 FBXO39 FBXO47 FBXW10B FCHO2 FCRL4 FDXACB1 FEM1C FETUB FEZF1 FGD4 FGF14 FGF17 FKBP1B FLACC1 FMN1 FMN2 FMO2 FNDC8 FNTA FOXB1 FOXI3 FOXM1 FOXN1 FPR2 FREM2 FSCN3 FSD1L FTCD FUCA2 FXR1 FZD9 FZR1 G2E3 G6PC3 GABRG2 GABRG3 GALK2 GALNT10 GALNT15 GALNT3 GALNTL5 GARIN1A GARIN1B GARIN3 GARIN5A GAS2L3 GBF1 GCLM GCNT1 GCSAM GDAP1L1 GDF9 GDPD4 GEMIN4 GFAP GFER GHITM GID4 GIN1 GINM1 GIT1 GK GK2 GKAP1 GLB1L GLDC GLIPR1L2 GLP2R GLRX2 GLUL GM2A GMCL1 GMNN GMPS GNG3 GNL1 GNPAT GOLGA4 GOLT1A GP2 GPALPP1 GPAT4 GPD2 GPN1 GPR158 GPR19 GPR22 GPR3 GPS1 GPSM3 GPX4 GPX5 GRAMD1C GRAMD2A GRAP2 GRHL1 GRHL3 GRIN1 GRINA GRIP1 GRK3 GRM1 GRM3 GRM8 GSG1 GSKIP GSTCD GTF2A1L GTF2A2 GTF2F1 GTSE1 GUCA2A HABP4 HACE1 HAO2 HAS2 HAUS2 HAUS8 HDAC11 HDLBP HEATR4 HECTD2 HECTD4 HECW1 HEMGN HENMT1 HEPHL1 HGS HHAT HIP1 HIPK1 HK1 HK3 HMBS HMCN1 HMMR HMOX2 HNF4A HNRNPLL HOOK1 HORMAD1 HOXA13 HOXB3 HPD HPRT1 HPSE2 HRG HSD3B2 HSDL2 HSF2BP HSF5 HSP90AA1 HSPA14 HSPA4L HTR1F HYAL4 HYCC1 HYDIN IAH1 IAPP ICA1 ICA1L IFFO2 IFT122 IFT140 IFT22 IFT54 IFT56 IFT57 IFT81 IGSF22 IKBKB IL11 IL13RA2 IL1A IL1B IL20RB IL21 IL23R IL31RA IL36G INA INCENP INO80C INPP4B INPP5E IPO13 IPO4 IPO5 IQCE IQCH IQCK IQGAP2 IQSEC2 IRAK1BP1 IRF4 IRF8 IRX4 ISM2 ITGB1BP1 ITGB3BP ITIH1 ITPRIPL1 IZUMO4 JAK2 JCAD JPH4 KALRN KANSL1L KASH5 KAT6A KAT7 KATNAL1 KATNAL2 KATNB1 KBTBD8 KCMF1 KCNB2 KCND1 KCNG3 KCNH3 KCNH5 KCNH6 KCNJ4 KCNJ6 KCNK12 KCNQ3 KCNT2 KCTD9 KDELR2 KDM2B KDM3A KDM5B KEAP1 KGD4 KHDRBS3 KIAA0825 KIAA1328 KIAA2012 KIF14 KIF15 KIF18A KIF21B KIF23 KIF27 KIF2C KIF3A KIF3B KIF5C KIF6 KIFAP3 KLF4 KLF5 KLHL10 KLHL32 KLHL7 KLRB1 KLRG2 KNL1 KNSTRN KPNA1 KPNA2 KTN1 KY L2HGDH LACTB LACTB2 LARP1B LARP4 LATS2 LCMT1 LEF1 LELP1 LEMD1 LGALS8 LGR6 LHFPL4 LHX1 LHX3 LIG3 LIMK2 LIN37 LIN7A LIPE LIPG LMF2 LMO3 LNP1 LNPEP LNPK LPAR5 LPGAT1 LPIN1 LPP LRAT LRATD2 LRFN2 LRIF1 LRIG3 LRP2BP LRRC1 LRRC10B LRRC23 LRRC27 LRRC28 LRRC36 LRRC39 LRRC51 LRRC57 LRRC59 LRRC69 LRRC71 LRRC8B LRRCC1 LRRIQ3 LRWD1 LSM12 LSM5 LTA LTB LTN1 LUZP2 LYAR LYPLA1 LYRM7 LYSMD2 LYZ LYZL4 LZTFL1 M1AP MACROD2 MAD2L2 MAEL MAK MAMDC2 MAN2A2 MAN2C1 MANF MAP1LC3B MAP2 MAP3K13 MAP6 MAP7 MAPK10 MAPK3 MAPK6 MAPRE3 MAPT MASP1 MASP2 MAST1 MATCAP1 MATCAP2 MBD1 MBOAT2 MCHR2 MCIDAS MCPH1 MCTP1 MDC1 MDH1B MEA1 MED26 MED27 MED9 MEFV MEIG1 MEIOB MEMO1 MEOX2 MEPCE MESP1 METTL8 MEX3C MFF MGAT4C MGMT MICU1 MINDY1 MKRN1 MLF1 MLLT10 MMEL1 MMP24 MMP25 MNMIP1 MNS1 MNX1 MORC2 MPHOSPH9 MPI MPIG6B MPP2 MPP7 MRGBP MRGPRX2 MROH2A MROH7 MROH8 MRPL1 MRPL20 MRPL34 MRPL42 MRPS25 MRPS35 MRTFA MRTFB MSH4 MSMP MSTN MSTO1 MTCH2 MTF1 MTFR1 MTFR1L MTHFSD MTMR6 MTMR9 MUL1 MXD1 MYB MYBL1 MYBPC1 MYH15 MYO3B MYOCD MYOT MYOZ1 MYT1 NAALAD2 NAALADL2 NAGS NAPEPLD NAT8 NBR1 NCAPG2 NCAPH NCK1 NCKIPSD NDUFA7 NDUFAF3 NDUFB8 NECAB1 NECAB3 NECTIN3 NEK1 NEK10 NELFE NEUROD2 NF2 NFIX NGLY1 NHERF1 NISCH NKAPL NKIRAS1 NMBR NME5 NME7 NME9 NMNAT1 NMU NOL4 NOL4L NOP10 NOS1 NOVA1 NOX4 NOXRED1 NPHS2 NPLOC4 NR2E1 NR4A3 NRCAM NRDC NRG3 NRM NRXN1 NSF NSG2 NSMCE1 NSUN4 NSUN7 NT5C1B NT5C3B NTM NTMT1 NTNG1 NUAK2 NUB1 NUDT16 NUDT4 NUF2 NUP50 NUP98 NUTM1 OASL ODAD2 ODAPH ODF2 OIP5 ONECUT1 OPN3 ORAI2 ORC4 OSBP2 OSBPL8 OSCP1 OSER1 OSGIN1 OSTM1 OSTN OTOGL OTUB2 OVGP1 OVOL1 OXTR P3H1 P4HA3 PABPC1 PACRG PACRGL PACSIN2 PAFAH1B1 PAK1IP1 PANX3 PAPOLB PAQR3 PAQR5 PAQR9 PASK PATL2 PCBD1 PCDH10 PCDH17 PCGF5 PCM1 PCMT1 PCSK2 PCYT2 PDE10A PDE11A PDE1A PDE4A PDE6D PDE7A PDE8B PDF PDHA2 PEDS1 PELI3 PEX11B PEX13 PFDN5 PFDN6 PFKFB2 PGAM2 PGAP2 PGAP6 PGM1 PGP PHACTR1 PHF1 PHF2 PHF24 PHKG1 PHKG2 PHLPP1 PHOSPHO1 PHTF1 PHYHIP PHYHIPL PI4K2B PIAS1 PIEZO2 PIF1 PIGB PIGM PIGN PIH1D2 PIK3AP1 PIK3C2G PIK3CG PIK3R6 PIM1 PINK1 PIP5KL1 PITPNM1 PITX3 PIWIL1 PKD2L2 PKDREJ PKIB PKIG PKN3 PLA2G4A PLAAT1 PLAAT5 PLAC8L1 PLBD1 PLCB1 PLCD4 PLCL2 PLCXD3 PLCZ1 PLD5 PLEKHA6 PLET1 PLK1 PLK4 PLPP1 PLPP6 PNLIPRP3 PNMA1 PNPLA1 POC5 POFUT4 POLE2 POLQ POM121C POU2F1 PPDPF PPM1A PPM1E PPP1CC PPP1R1C PPP1R2 PPP1R8 PPP1R9A PPP2R1B PPP2R2B PPP2R3C PPP2R5C PPP4R3B PPP4R4 PPP6R1 PRADC1 PRC1 PRDM4 PRDM8 PRKAA1 PRKAR1A PRKAR2A PRKCD PRKN PROK2 PROM2 PROX1 PRRC1 PRSS16 PRTG PSD3 PSIP1 PSMA8 PSME3IP1 PSME4 PSMF1 PSMG2 PSORS1C2 PSTK PTCHD1 PTEN PTP4A1 PTPDC1 PTPN20 PTPRR PTRH2 PTTG1 PWWP2B PXYLP1 QPCTL QRICH2 R3HCC1L RAB11FIP5 RAB28 RAB2A RAB3B RAB8B RABEPK RABL2B RACGAP1 RAD51AP1 RAD51D RAD9A RAG2 RALGPS1 RALGPS2 RANBP17 RANBP3L RANBP9 RANGAP1 RASAL2 RASSF1 RASSF4 RASSF8 RB1CC1 RBBP8NL RBKS RBM15 RBM24 RBM34 RBM44 RBM45 RBM46 RBM47 RBM4B RCBTB2 RCC1 RCN2 RCOR3 REEP3 RETREG2 RFC2 RFC4 RFTN2 RFX1 RFX2 RFX3 RFX4 RFX8 RGCC RGS18 RGS22 RGSL1 RHBDD3 RHBDL2 RHCG RIBC1 RIGI RIMS1 RIN1 RIOK3 RNF10 RNF138 RNF139 RNF144A RNF146 RNF157 RNF169 RNF17 RNF2 RNF20 RNF32 RNF38 RNF40 RNF6 RNFT1 RNGTT ROGDI ROPN1 RORB RPE65 RPF2 RPGR RPS6KC1 RRP1B RSL1D1 RSPH3 RSPRY1 RTCB RTKN2 RTN1 RUFY2 RUFY3 RUMY1 RUNX1T1 RUNX2 RWDD2A RXFP1 RXRG S100PBP SACK1F SAMD11 SAMD4A SAP130 SAP18 SARAF SASS6 SAV1 SAXO6 SBDS SCCPDH SCLT1 SCML4 SCN5A SCNM1 SCNN1A SCP2D1 SCUBE3 SCYL2 SDF2L1 SEC14L1 SEL1L2 SELENBP1 SELENOS SELP SENP1 SERPINA6 SERPINB5 SERPINB6 SERPINC1 SESN2 SFMBT1 SGCA SGCG SGCZ SGIP1 SGK1 SGMS2 SGO1 SGO2 SGPP2 SGSM2 SH2D2A SH3BGRL2 SH3BP5 SH3D19 SH3GL3 SH3GLB1 SH3RF2 SH3YL1 SHANK2 SHCBP1 SHCBP1L SHF SHISA7 SHOC2 SIAE SIAH2 SIDT2 SIKE1 SIL1 SIMC1 SIX6 SKA3 SKOR1 SLC12A1 SLC13A1 SLC16A14 SLC16A7 SLC17A1 SLC17A3 SLC17A7 SLC17A8 SLC24A1 SLC24A2 SLC24A5 SLC25A32 SLC25A39 SLC25A46 SLC26A2 SLC26A4 SLC2A13 SLC30A1 SLC33A1 SLC37A1 SLC38A9 SLC39A3 SLC3A1 SLC41A2 SLC44A5 SLC4A8 SLC5A11 SLC6A15 SLC6A5 SLC7A14 SLC7A9 SLC9A4 SLC9A9 SLC9B1 SLC9C1 SLC9C2 SLCO5A1 SLCO6A1 SLIT1 SLX1A SLX4 SMC6 SMCO1 SMDT1 SMIM13 SMIM14 SMIM18 SMIM9 SMPD3 SMURF1 SNAPC1 SNCAIP SNRPB2 SNTA1 SNX16 SOCS2 SOCS5 SOCS7 SORBS2 SOSTDC1 SOX30 SOX5 SOX6 SP7 SPACA1 SPACA3 SPACA7 SPAG16 SPAG5 SPAM1 SPATA13 SPATA16 SPATA17 SPATA18 SPATA19 SPATA20 SPATA21 SPATA6 SPATA6L SPATA7 SPATC1 SPATS2 SPC24 SPCS1 SPDL1 SPDYA SPEF2 SPIRE1 SPIRE2 SPMIP10 SPMIP9 SPNS3 SPPL2C SPPL3 SPRED3 SPTBN2 SPTBN4 SRD5A2 SRL SRP19 SRPK1 SRPK2 SRR SRSF12 SSX2IP ST8SIA1 ST8SIA2 STAM2 STAP1 STAT4 STIL STK11 STK16 STK17A STK17B STK33 STK36 STK39 STK40 STKLD1 STOM STOML3 STON2 STPG1 STPG2 STRADA STRBP STRC STRIP2 STXBP5L STYXL1 SUCO SUGP2 SUGT1 SULT1C4 SULT1E1 SUMO2 SUN3 SUV39H2 SV2C SVIP SWI5 SYCE1 SYCP1 SYCP2 SYMPK SYT13 SYTL3 TAF10 TAF3 TAFA2 TANGO6 TASOR2 TBC1D1 TBC1D12 TBC1D31 TBL2 TBL3 TBP TBPL1 TBX4 TBXAS1 TCAF2 TCEA2 TCFL5 TCP11L1 TDO2 TDRD3 TDRD5 TDRD6 TDRD7 TEKT1 TEKT2 TENM2 TENT4B TENT5B TES TESK2 TESMIN TEX2 TEX35 TEX9 TFAM TFAP2A TFB1M TFEC TFPI TFR2 TGFB2 TGIF2LX TGM5 THAP1 THAP10 THAP4 TICRR TIMM9 TIPE1 TIPRL TKTL2 TLCD3A TLCD3B TMBIM4 TMC5 TMC7 TMCO2 TMCO5A TMED6 TMEFF2 TMEM117 TMEM143 TMEM144 TMEM170A TMEM18 TMEM202 TMEM203 TMEM217 TMEM232 TMEM236 TMEM38B TMEM52 TMEM53 TMEM70 TMEM81 TMEM86A TMF1 TNC TNFRSF17 TNFRSF21 TNFRSF8 TNKS TNP1 TNRC6C TOE1 TOMM34 TOP3A TOPBP1 TOR2A TOX4 TP53INP1 TP53INP2 TPGS2 TPRG1L TPST1 TRADD TRAM1 TREM1 TRIM13 TRIM14 TRIM28 TRIM36 TRIM37 TRIM4 TRIM55 TRIM59 TRIM66 TRMT13 TRMT5 TRPC7 TRPM3 TRPV3 TSPAN16 TSPAN6 TSSK1B TTBK1 TTBK2 TTC12 TTC21A TTC23 TTC23L TTC39A TTC7A TTK TTLL5 TTLL6 TTLL7 TTLL9 TUBA4A TUBB1 TUBG1 TULP3 TULP4 TXNDC17 TXNDC8 TXNRD3 TYW2 UBE2J1 UBE2J2 UBE2Q2 UBE2U UBL3 UBN1 UBXN10 UBXN4 UBXN6 UBXN8 UCHL3 UCP2 UCP3 UFD1 UIMC1 ULK2 UNC5D UNC79 UPF2 URI1 UROS USP1 USP15 USP2 USP25 USP28 USP32 USP38 USP42 USP43 USP44 USP47 USP49 USP6NL UTP18 VAC14 VAPA VARS1 VDAC3 VIP VIPR1 VPS13A VPS26A VRK2 VTCN1 VTI1B VWA3B VWA5B1 WASHC3 WBP2 WDFY4 WDR17 WDR43 WDR48 WDR62 WDR64 WDR72 WDR73 WDR74 WDR87 WDR93 WDTC1 WFDC10B WFDC5 WNT11 WNT3 WNT8A XIRP1 XIRP2 XPO6 XRRA1 YAE1 YBX1 YBX2 YBX3 YIF1A YIF1B YIPF4 YPEL1 ZAR1L ZBTB32 ZBTB37 ZBTB44 ZBTB8B ZC2HC1A ZC2HC1B ZC2HC1C ZC3H10 ZC3H14 ZCCHC2 ZCWPW2 ZDHHC12 ZDHHC19 ZDHHC3 ZDHHC4 ZDHHC5 ZER1 ZFAND4 ZFHX2 ZFP37 ZFP91 ZFTRAF1 ZHX3 ZMIZ2 ZMYND12 ZNF324 ZNF367 ZNF511 ZNF550 ZNF570 ZNF572 ZNF599 ZNF622 ZNF646 ZNF652 ZNF800 ZNF853 ZNRF2 ZNRF3 ZNRF4 ZPBP ZPBP2 ZPR1 ZSWIM2 ZWILCH ZWINT

Column: Table2.XLSX-Table_S2_6-Unnamed_9
Caption: Click here for additional data file
Genes (329): ABHD15 ACHE ACTA2 ACYP2 ADCY1 AJAP1 ALDH1A3 ANGPTL4 ANXA5 AOAH APBB1IP AR ARL4C ARMCX2 ARMCX3 ATP1A1 ATP2A3 ATRX B3GNT2 BACE1 BBOX1 BCAN BCAT2 BEX1 BEX2 BTG2 BTN1A1 CAPRIN2 CCDC85C CD200 CD300A CD3G CD99 CDCA7L CDCP1 CDH3 CDK18 CDKN1A CDKN1B CDS2 CERS2 CHRDL1 CITED1 CLIC5 CLU CMTM6 CNKSR2 CNP COCH COL17A1 COL23A1 COL4A1 COL4A3 COL4A4 COL4A5 COLGALT2 CP CPNE3 CPXM2 CRYAB CSDC2 CSRNP3 CST3 CTDSPL DACH2 DCLK3 DCX DHRSX DOCK5 DPYSL2 DPYSL3 EDIL3 EDN1 EDNRA EEF1A2 EGR2 ELN ELOVL6 ENO1 ENPP1 ENPP5 EPB41L4A EPHA8 FADS2 FAM120C FAM174B FAS FEZF2 FHL2 FIBIN FKBP10 FOLH1 FOXJ2 FOXO3 FRAS1 FRMD4B FXYD6 G6PD GABRA2 GABRB2 GAPDH GAS2 GAS7 GATM GBA1 GFRA1 GLMP GNA14 GNAS GNB4 GPC1 GPC3 GPR37 GPRASP3 GPRC5B GPX1 GRAMD2B GRIK3 GRIN3A HAPLN1 HBEGF HLA-DRA HP HPR HRH1 HSPB1 HTR4 IDUA IGF2BP1 IKZF2 IL6R INHA IPCEF1 IRS2 IRX2 ITGA2 ITGB8 KCNA1 KCNA4 KITLG KLHDC8B KLHL13 KLRG1 KRT77 LAMC2 LIMK1 LONRF2 LRRC75B LRRC8D LRRK2 LRRN3 LRRTM1 LTBP1 LZTS3 MAF MAP1B MAP3K21 MARCHF9 MATN3 MBNL2 METRN METRNL MFHAS1 MFSD6 MGAT5 MICAL2 MPZL1 MRO MSI2 MTCL3 MYADM MYH6 MYL9 NANOS2 NCAM2 NDRG4 NEBL NECTIN2 NEFH NEO1 NFE2L3 NIN NINJ1 NLGN3 NOTCH2 NPC2 NR2F1 NR4A1 NREP NTRK3 OTUD7A OVOL2 PACSIN1 PAM PAPSS2 PAX3 PCDH11X PCDH11Y PDK4 PDXP PEG10 PGLYRP2 PGRMC1 PHLDA1 PIANP PKD2 PKIA PLP1 PLPPR2 PLPPR4 PPARA PPP1R14A PPP2R2C PPP3R1 PRKD1 PRKX PTCH1 PTPN11 PTPRJ RAB6B RAP2B RASSF2 RBM38 REM1 RGS2 RHOBTB3 RHOQ RNF122 ROBO2 RPGR RRAS S100A1 SALL3 SARDH SCD5 SCN1A SCN4B SDC3 SEMA3B SEMA3C SEMA5A SEMA6D SEMA7A SERPINA5 SERPINB10 SERTAD4 SH3GL2 SHROOM2 SIDT2 SIX4 SLC16A1 SLC19A1 SLC1A2 SLC22A17 SLC24A3 SLC25A22 SLC25A4 SLC25A6 SLC2A4 SLC30A4 SLC30A7 SLC34A2 SLC4A5 SLITRK5 SMARCA1 SMPX SNN SNTB1 SNX31 SPARC SRRM3 SSBP2 ST6GALNAC3 STAG2 STC1 STEAP3 SV2A SYN1 SYNE1 SYNE2 SYT11 TAFA1 TBC1D4 TBC1D8B TET2 TET3 THBS1 TMEM120B TMEM178B TMEM200B TMEM229B TMEM38A TMEM47 TMLHE TMPRSS11A TMPRSS3 TNFRSF11A TNFRSF12A TNNT1 TOX TRIM8 TRMT9B TRNP1 TSHZ2 TTL TUBA1A UBE2QL1 UBQLN2 UNC13C UNC5A USP13 USP51 VAT1L VCL VPS13C VWA1 VWC2 VWDE WDR45 WFDC2 WFIKKN2 ZC4H2 ZDHHC2 ZIC1 ZMAT3 ZNF185 ZNF219 ZNF483 ZSWIM9

Column: Table2.XLSX-Table_S2_6-Unnamed_12
Caption: Click here for additional data file
Genes (314): ABHD15 ACHE ACTA2 ACYP2 ADCY1 AJAP1 ALDH1A3 ANGPTL4 ANXA5 AOAH APBB1IP AR ARL4C ARMCX2 ARMCX3 ATP1A1 ATP2A3 ATRX B3GNT2 BACE1 BBOX1 BCAN BCAT2 BTG2 BTN1A1 CAPRIN2 CCDC85C CD3E CD99 CDCA7L CDCP1 CDH3 CDK18 CDKN1A CDKN1B CDS2 CERS2 CHRDL1 CITED1 CLIC5 CLU CMTM6 CNKSR2 CNP COCH COL17A1 COL23A1 COL4A1 COL4A3 COL4A4 COL4A5 COLGALT2 CPNE3 CPXM2 CRYAB CSDC2 CSRNP3 CST3 CTDSPL DACH2 DCLK3 DCX DHRSX DOCK5 DPYSL2 DPYSL3 EDIL3 EDN1 EDNRA EEF1A2 EGR2 ELN ELOVL6 ENO1 ENPP1 ENPP5 EPB41L4A EPHA8 FADS2 FAM120C FAM174B FAS FEZF2 FHL2 FIBIN FKBP10 FOXJ2 FOXO3 FRAS1 FRMD4B G6PD GABRA2 GABRB2 GAPDH GAS2 GAS7 GATM GBA1 GFRA1 GLMP GNA14 GNB4 GPC1 GPC3 GPR37 GPRASP3 GPRC5B GPX1 GRAMD2B GRIK3 GRIN3A HAPLN1 HBEGF HP HRH1 HSPB1 HTR4 IDUA IGF2BP1 IKZF2 IL6R INHA IPCEF1 IRS2 IRX2 ITGA2 ITGB8 KCNA1 KCNA4 KIAA0408 KITLG KLHDC8B KLHL13 KLRG1 LAMC2 LGALS1 LIMK1 LONRF2 LRRC75B LRRC8D LRRK2 LRRN3 LRRTM1 LTBP1 LZTS3 MAF MAP1B MAP3K21 MATN3 MBNL2 METRN METRNL MFHAS1 MFSD6 MGAT5 MPZL1 MRO MSI2 MYADM MYH6 MYL9 NANOS2 NCAM2 NDRG4 NEBL NECTIN2 NEFH NEO1 NFE2L3 NIN NINJ1 NLGN3 NOTCH2 NPC2 NR2F1 NR4A1 NREP NTRK3 OTUD7A OVOL2 PACSIN1 PAM PAPSS2 PAX3 PCDH11X PCDH20 PDK4 PEG10 PGLYRP2 PGRMC1 PHLDA1 PIANP PKD2 PKIA PLP1 PLPPR2 PLPPR4 PPARA PPP1R14A PPP2R2C PPP3R1 PRAF2 PRKD1 PRKX PTCH1 PTPN11 PTPRJ RAB6B RAP2B RASSF2 RBM38 REM1 RGS2 RHOBTB3 RHOQ RNF122 RNF128 ROBO2 RRAS S100A1 SALL3 SARDH SCD5 SCN1A SCN4B SDC3 SEMA3B SEMA3C SEMA5A SEMA6D SEMA7A SERPINA5 SERPINB10 SERTAD4 SH3GL2 SHROOM2 SIX4 SLC19A1 SLC1A2 SLC22A17 SLC24A3 SLC25A22 SLC25A4 SLC25A6 SLC2A4 SLC30A4 SLC30A7 SLC34A2 SLC4A5 SLITRK5 SMARCA1 SMPX SNN SNTB1 SNX31 SPARC SRPX SRRM3 SSBP2 ST6GALNAC3 STAG2 STC1 STEAP3 SV2A SYN1 SYNE1 SYNE2 SYT11 TAFA1 TAGLN TBC1D4 TET2 TET3 THBS1 TMEM120B TMEM178B TMEM200B TMEM229B TMEM38A TMEM47 TMLHE TMPRSS11A TMPRSS3 TNFRSF11A TNFRSF12A TNNT1 TOX TRIM8 TRMT9B TRNP1 TSHZ2 TTL UBE2QL1 UBQLN2 UNC13C UNC5A USP13 USP51 VAT1L VCL VPS13C VWA1 VWC2 VWDE WFDC2 WFIKKN2 ZC4H2 ZDHHC2 ZIC1 ZMAT3 ZNF185 ZNF219 ZNF483 ZSWIM9

Column: Table2.XLSX-Table_S2_7-Unnamed_9
Caption: Click here for additional data file
Genes (437): ABHD2 ABRA ACOT7 ACTC1 ACTL9 ACTRT3 ADAM28 ADD2 AGBL3 AGBL5 AGPAT3 AKAP1 AKAP19 AKAP3 AKAP6 ALMS1 ANGEL1 ANKEF1 ANKRD53 AP1M2 AP2B1 AQP11 AREG ARHGAP24 ARID3A ASAP2 ASPH ASPM ASRGL1 AURKB BBS9 BCL2A1 BIN2 BIRC5 BRINP1 C12orf56 C17orf67 C1orf141 C20orf202 C21orf91 C3orf38 C4orf33 C5 CACNA2D1 CALCOCO2 CAMSAP2 CAPZB CARM1 CAST CATSPER1 CBY2 CCDC116 CCDC146 CCDC150 CCDC160 CCDC169 CCDC185 CCDC28A CCDC81 CCDC89 CCER1 CCIN CCN6 CCNB1 CCNB2 CCR7 CD109 CD70 CDC42EP5 CDCA2 CDCA3 CDK14 CDKN2C CDKN3 CELF6 CENPE CEP120 CEP128 CERT1 CES2 CFAP20DC CFAP54 CFAP58 CFAP69 CHAF1A CHD5 CILP CISD1 CLIP4 CLMN CMKLR2 CMPK1 CNIH2 CNIH3 COA8 CORO6 CPEB3 CPEB4 CREM CSPG5 DAW1 DCAF1 DCHS2 DCUN1D1 DCUN1D3 DDB2 DEUP1 DGAT2 DGKH DIAPH3 DLGAP2 DNAH14 DNAJB1 DNAJB5 DNAJC21 DNAJC28 DNALI1 DNASE1L3 DNHD1 DNPEP DORIP1 DRAM1 DRC2 DRC8 DUSP4 DYRK3 DZIP1 E2F8 EFCAB10 EHD1 EPHA5 ESRP2 ETV2 F3 FABP3 FAM161A FAM162B FAM170B FAM220A FAM76A FANK1 FAT2 FBXO15 FCHO2 FLACC1 FLRT3 FMN1 FOXM1 FSIP1 G2E3 GALNT10 GANC GAPDHS GID4 GNG4 GPD2 GRIP1 GRK3 GRK4 GSKIP GTF2F1 HABP4 HASPIN HK1 HLA-A HLA-B HLA-C HLA-E HLA-F HLA-G HMCN1 HSDL2 HSPA4L IFT70B IL13RA2 IL1A IL31RA INO80C INPP1 IPO5 IQCF3 IQSEC2 ITGB1BP1 JAK2 KALRN KATNAL1 KCNJ6 KCNT2 KCNU1 KIF15 KIF17 KIF26B KIF2C KIF3B KLB KLF4 LARP1B LETM1 LETM2 LIAT1 LIN7A LIPE LMF2 LNPEP LPGAT1 LPIN1 LPP LRP2BP LRRC1 LRRC36 LRRC37A2 LRRC39 LRRC52 LRRC57 LRRCC1 LYRM7 MAD2L1BP MAMDC2 MAP2 MAPK10 MAPK3 MAPK6 MAPT MCHR2 MCM10 MED28 MEMO1 MEPCE MLF1 MLYCD MNS1 MORN2 MRTFB MST1 MTMR6 MYBL1 MYCBPAP MYH15 NACAD NAPEPLD NECTIN3 NEK2 NHERF1 NKIRAS1 NLRP6 NPTX1 NRARP NSUN7 NTM NUB1 OASL ODAD2 ODF2 OSBP2 OSER1 P2RX7 PACRGL PAFAH1B1 PAQR5 PCDH10 PCDHB7 PCGF5 PDE1A PDZRN3 PEDS1 PFKFB2 PHTF1 PIERCE2 PIM1 PITPNM1 PKD1L1 PKIB PLA2G4A PLBD1 PLCB1 PLCD4 PLCL2 PLCXD3 PLEKHA6 PLEKHO1 PLK1 PMCH POC1A PODN POFUT4 POGLUT3 POU2F1 PP2D1 PPP2R2B PRKAA1 PRKAR2A PROX1 PRSS16 PSMB10 RAB3IL1 RAD18 RAD9A RALGPS1 RASSF4 RASSF7 RASSF8 RBKS RBM4B RFX3 RGS14 RIBC2 RIGI RIN1 RIPPLY3 RNASEH2A RNF138 RNF38 RPE65 RPS6KC1 RSPH14 RTKN2 RUNX1T1 RUSC2 RXFP1 SAMD11 SAMD4A SAXO2 SCART1 SCLT1 SEC14L2 SEPTIN11 SERP2 SGF29 SGK1 SH3BP5 SH3RF2 SLC16A14 SLC16A7 SLC24A2 SLC25A37 SLC30A3 SLC38A9 SLC44A5 SLC6A5 SLC7A11 SLC9A9 SMKR1 SOCS2 SORBS2 SOX5 SOX6 SP7 SPAG4 SPAG5 SPATA17 SPATA18 SPATA7 SPC24 SPECC1 SPEF2 SPMAP2L SPTBN2 SRPK1 SSX2IP STAT4 STK33 STK35 STK36 STK39 STON2 STPG1 STRADA STRIP2 SUGT1 SWI5 SYNJ2 TAF10 TASOR2 TCFL5 TCP11 TDRD7 TENM2 TENT4B TEX2 TEX46 TFAM TFPI THAP8 THEM4 TIMP4 TLCD3A TMEM117 TMEM144 TMEM232 TMEM86A TMEM95 TMF1 TNC TOMM34 TP53INP2 TRIM59 TSGA13 TSPAN1 TSPAN6 TTBK2 TTC12 TTC29 TTLL10 TTLL11 TUBA4A TULP2 UBE2N UGGT2 USP15 USP25 USP28 USP38 USP44 VASH2 VPS26A VPS37C VWA5B1 VWCE WASHC3 WDFY4 WFDC3 XDH YBX1 YBX3 ZBBX ZBTB3 ZBTB37 ZC2HC1C ZC3H11D ZDHHC3 ZFAND4 ZHX3 ZIC4 ZMYND15 ZNF451 ZNRF3 ZP1

Column: Table2.XLSX-Table_S2_7-Unnamed_12
Caption: Click here for additional data file
Genes (409): ABHD2 ABRA ACOT7 ACTC1 ACTL9 ACTRT3 ADAM28 ADD2 AGBL3 AGBL5 AGPAT3 AKAP1 AKAP3 AKAP6 ALMS1 ANGEL1 ANKEF1 ANKRD53 AP1M2 AP2B1 AQP11 AREG ARHGAP24 ARID3A ASAP2 ASPH ASPM ASRGL1 AURKB BBS9 BCL2A1 BIN2 BIRC5 BRINP1 C5 CACNA2D1 CALCOCO2 CAMSAP2 CAPZB CARM1 CAST CATSPER1 CBY2 CCDC116 CCDC146 CCDC150 CCDC160 CCDC169 CCDC185 CCDC28A CCDC81 CCDC89 CCER1 CCIN CCN6 CCNB1 CCNB2 CCR7 CD109 CD70 CDC42EP5 CDCA2 CDCA3 CDK14 CDKN2C CDKN3 CELF6 CENPE CEP120 CEP128 CERT1 CES2 CFAP54 CFAP58 CFAP69 CHAF1A CHD5 CILP CISD1 CLIP4 CLMN CMKLR2 CMPK1 CNIH2 CNIH3 COA8 CORO6 CPEB3 CPEB4 CREM CSPG5 DAW1 DCAF1 DCHS2 DCUN1D1 DCUN1D3 DDB2 DEUP1 DGAT2 DGKH DIAPH3 DLGAP2 DNAH14 DNAJB1 DNAJB5 DNAJC21 DNAJC28 DNALI1 DNASE1L3 DNHD1 DNPEP DRAM1 DRC2 DRC8 DUSP4 DYRK3 DZIP1 E2F8 EHD1 EPHA5 ESRP2 ETV2 F3 FABP3 FAM161A FAM162B FAM170B FAM220A FAM76A FANK1 FAT2 FBXO15 FCHO2 FLACC1 FLRT3 FMN1 FOXM1 FSIP1 G2E3 GALNT10 GANC GAPDHS GID4 GNG4 GPD2 GRIP1 GRK3 GRK4 GSKIP GTF2F1 HABP4 HASPIN HK1 HMCN1 HSDL2 HSPA4L IL13RA2 IL1A IL31RA INO80C INPP1 IPO5 IQCF3 IQSEC2 ITGB1BP1 JAK2 KALRN KATNAL1 KCNJ6 KCNT2 KCNU1 KIF15 KIF17 KIF26B KIF2C KIF3B KLB KLF4 LARP1B LETM1 LETM2 LIN7A LIPE LMF2 LNPEP LPGAT1 LPIN1 LPP LRP2BP LRRC1 LRRC36 LRRC39 LRRC52 LRRC57 LRRCC1 LYRM7 MAD2L1BP MAMDC2 MAP2 MAPK10 MAPK3 MAPK6 MAPT MCHR2 MED28 MEMO1 MEPCE MLF1 MNS1 MORN2 MRTFB MST1 MTMR6 MYBL1 MYCBPAP MYH15 NACAD NAPEPLD NECTIN3 NEK2 NHERF1 NKIRAS1 NLRP6 NPTX1 NRARP NSUN7 NTM NUB1 OASL ODAD2 ODF2 OPTN OSBP2 OSER1 OSGIN1 P2RX7 PACRGL PAFAH1B1 PAQR5 PCDH10 PCGF5 PDE1A PDZRN3 PEDS1 PFKFB2 PHTF1 PIM1 PITPNM1 PKD1L1 PKIB PLA2G4A PLBD1 PLCB1 PLCD4 PLCL2 PLCXD3 PLEKHA6 PLEKHO1 PLK1 PMCH POC1A PODN POFUT4 POU2F1 PP2D1 PPP2R2B PRKAA1 PRKAR2A PROX1 PRSS16 PSMB10 RAB3IL1 RAD18 RAD9A RALGPS1 RASSF4 RASSF7 RASSF8 RBKS RBM4B RFX3 RGS14 RIBC2 RIGI RIN1 RIPPLY3 RNASEH2A RNF138 RNF38 RPE65 RPS6KC1 RSPH14 RTKN2 RUNX1T1 RUSC2 RXFP1 SAMD11 SAMD4A SAXO2 SCLT1 SEC14L2 SERP2 SGF29 SGK1 SH3BP5 SH3RF2 SLC16A14 SLC16A7 SLC24A2 SLC25A37 SLC30A3 SLC38A9 SLC44A5 SLC6A5 SLC7A11 SLC9A9 SMKR1 SOCS2 SORBS2 SOX5 SOX6 SP7 SPAG4 SPAG5 SPATA17 SPATA18 SPATA7 SPC24 SPECC1 SPEF2 SPMAP2L SPTBN2 SRPK1 SSX2IP STAT4 STK33 STK35 STK36 STK39 STON2 STPG1 STRADA STRIP2 SUGT1 SWI5 SYNJ2 TAF10 TASOR2 TCFL5 TCP11 TDRD7 TENM2 TENT4B TEX2 TEX46 TFAM TFPI THAP8 THEM4 TIMP4 TLCD3A TMEM117 TMEM144 TMEM232 TMEM86A TMEM95 TMF1 TNC TOMM34 TP53INP2 TRIM59 TSGA13 TSPAN1 TSPAN6 TTBK2 TTC12 TTC29 TTLL10 TTLL11 TUBA4A TULP2 UBE2N UGGT2 USP15 USP25 USP28 USP38 USP44 VASH2 VPS26A VPS37C VWA5B1 VWCE WASHC3 WDFY4 WFDC3 YBX1 YBX3 ZBBX ZBTB3 ZBTB37 ZC2HC1C ZDHHC3 ZFAND4 ZHX3 ZIC4 ZMYND15 ZNRF3 ZP1

Column: Table2.XLSX-Table_S2_8-Unnamed_9
Caption: Click here for additional data file
Genes (84): ABLIM1 ADAM23 AMER1 ANGPTL2 ANXA3 ARHGAP18 ARHGEF3 ARHGEF40 ARHGEF9 AS3MT AXIN2 BACH2 BICD1 BMP1 CACNA1I CDR2L CLSTN2 CNN3 CNTFR CSF1 CSRNP3 CTSK CTTNBP2 DDX60 DLG2 DOK4 DTX4 EBF4 EFEMP2 EFNA1 ESM1 FHDC1 FMNL3 GRB7 GREM2 HK2 HOXD3 HSH2D IFI44L IFIT3 IGFBP2 IGLON5 JUN KCNMA1 KCNQ5 LIMD1 MCF2L MPZL2 MYCN NECTIN4 NEUROG2 NFIB NIPA1 OSBPL5 P2RY2 PIP4K2B POU2AF3 PRKCZ RABIF RALYL RBPJ RIN2 RPGR SCRG1 SCRN1 SEMA3F SLC16A12 SLC25A27 SP100 ST3GAL2 STEAP2 TAFA5 TBC1D9 TBX2 THSD7A TMEM255A TMPRSS3 TRMT9B TUBB2A VEGFA VPS37C YPEL4 ZBTB7C ZNF704

Column: Table2.XLSX-Table_S2_8-Unnamed_12
Caption: Click here for additional data file
Genes (84): ABLIM1 ADAM23 AMER1 ANGPTL2 ANXA3 ARHGAP18 ARHGEF3 ARHGEF40 ARHGEF9 AS3MT AXIN2 BACH2 BICD1 BMP1 CACNA1I CDR2L CLSTN2 CNN3 CNTFR CSF1 CSRNP3 CTSK CTTNBP2 DDX60 DLG2 DOK4 DTX4 EBF4 EFEMP2 EFNA1 ESM1 FHDC1 FMNL3 GRB7 GREM2 HOXD3 HSH2D IFI44L IFIT3 IGFBP2 IGLON5 JUN KCNMA1 KCNQ5 LIMD1 MCF2L MPZL2 MYCN NECTIN4 NEUROG2 NFIB NIPA1 OSBPL5 P2RY2 PIP4K2B POU2AF3 PRKCZ RABIF RALYL RBPJ RIN2 SCRG1 SCRN1 SEMA3F SEMA4F SLC16A12 SLC25A27 SP100 SRPX ST3GAL2 STEAP2 TAFA5 TBC1D9 TBX2 THSD7A TMEM255A TMPRSS3 TRMT9B TUBB2A VEGFA VPS37C YPEL4 ZBTB7C ZNF704

Column: Table2.XLSX-Table_S2_9-Unnamed_9
Caption: Click here for additional data file
Genes (120): ABHD2 ADAM20 AGBL2 AGBL5 ANKRD42 ANKRD55 ARHGAP19 ATF3 B4GALNT1 BAG5 C1orf105 CACNG2 CCDC178 CCDC89 CCER1 CDC14A CDK14 CDKN2C CEP85L CIDEA CLMN CNIH2 CNTN2 COIL CPE CPEB2 CYP4F22 DAW1 DGKH DHX29 DIAPH3 DNPEP DZIP1 EDIL3 EFCAB3 EQTN ERO1B FAM170B FANCD2OS FMN1 GNG3 GPR158 GRAMD1C GRAP2 HNF4A IL1B IL21 IL31RA KAT7 KLF4 LARP1B LPP LYRM7 MAMDC2 MPIG6B MYBL1 MYOT NAGS NELFE NKAPL NSUN7 NUB1 NUTM2G ODAPH OPN3 OSTM1 PAAF1 PCDH10 PCDH9 PDE4A PDE7A PGCKA1 PHF2 PHOSPHO1 PHYHIPL PIK3CG PPP1CC PSD3 PSME4 PSORS1C2 PTPN20 RB1CC1 RFTN2 RIMS1 RNF17 RNF38 SH3GLB1 SHISA6 SHISA7 SLC24A2 SLC25A2 SLC44A5 SMIM13 SOX6 SPAM1 SPATA17 SPATA20 SPDYE1 SPESP1 SPPL2C TCFL5 TECRL TENT5B TEX2 TMCO5A TMEM70 TNC TP53INP2 TPTE2 TREM1 TRIM66 TTLL7 UBXN10 ULK2 USP43 UTS2 XDH YBX2 ZMYND12 ZNF562

Column: Table2.XLSX-Table_S2_9-Unnamed_12
Caption: Click here for additional data file
Genes (110): ABHD2 AGBL2 AGBL5 ANKRD42 ANKRD55 ARHGAP19 ATF3 B4GALNT1 BAG5 CACNG2 CCDC178 CCDC89 CCER1 CDC14A CDK14 CDKN2C CEP85L CIDEA CLMN CNIH2 CNTN2 COIL CPE CPEB2 DAW1 DGKH DIAPH3 DNAJB13 DNPEP DZIP1 EDIL3 EQTN ERO1B FAM170B FANCD2OS FMN1 GNG3 GPR158 GRAMD1C GRAP2 HNF4A IL1B IL21 IL31RA KAT7 KLF4 LARP1B LPP LYRM7 MAMDC2 MCIDAS MPIG6B MYBL1 MYOT NAGS NELFE NKAPL NSUN7 NUB1 ODAPH OPN3 OSTM1 PCDH10 PCDH9 PDE4A PDE7A PHF2 PHOSPHO1 PHYHIPL PIK3CG PPP1CC PSD3 PSME4 PSORS1C2 PTPN20 RB1CC1 RFTN2 RIMS1 RNF17 RNF38 SH3GLB1 SHISA6 SHISA7 SLC24A2 SLC44A5 SMIM13 SOX6 SPAM1 SPATA17 SPATA20 SPESP1 SPPL2C TCFL5 TECRL TENT5B TEX2 TMCO5A TMEM70 TNC TP53INP2 TREM1 TRIM66 TTLL7 UBXN10 ULK2 USP43 UTS2 XDH YBX2 ZMYND12

Column: Table3.XLSX-Table_S3_2-Unnamed_9
Caption: Click here for additional data file
Genes (289): AAK1 AASS ACER2 ACER3 ACVR1 ACVR1B ACVR2B ADAM19 ADAMTS9 ADGRF5 ADGRL4 AFF4 AIF1L ALG10B ANGPT1 ANKRD44 ANKRD50 ARHGAP5 ARHGEF12 ARMCX3 ARRDC4 ASH1L ATM ATRX ATXN1 B4GALT5 BCL2L13 BIRC6 BNC2 BRWD3 C5orf24 CAMSAP2 CCNT1 CD180 CD2AP CD300LG CDC73 CDH11 CDH5 CDK19 CDK6 CEP97 CERT1 CKAP2 CLCN5 CLIC5 COL11A1 COL12A1 CPD CRISPLD2 CYRIA CYYR1 DAG1 DCP2 DENND5B DGKH DHTKD1 DKK2 DLL4 EBF1 EEIG2 EFNB2 EIF2AK2 ENPP2 ENTPD7 EPAS1 ERCC3 ETNK1 ETS1 EXOC8 FAM111A FAM120C FAM78A FAT1 FBN1 FBXL7 FER FILIP1 FLVCR1 FMNL2 FN1 FOXN2 FREM2 FRS2 GALK2 GAN GAS2L3 GASK1B GNB1L GPATCH2 GPR107 GPRIN3 GRIK3 GTF2A1 GVQW3 GXYLT2 HAUS6 HECW2 HEG1 HIPK2 HIPK3 HSPA13 HSPG2 IGF1 IL13RA1 IL1RAP IL7R INPP4B INSIG2 ITGA1 ITGAV ITGB8 ITPR2 KAT6A KCNA4 KCNMB2 KIAA0040 KIAA0513 KLHL28 KLHL3 KMT2A KMT2D LEPR LIN7C LPP LRP6 LRRC58 MAN1A1 MBNL2 MBTD1 MDM4 MECOM MED13 MED13L MEGF9 MFSD8 MGA MGAT5 MGLL MIDEAS MIER1 MKI67 MOB1A MOB1B MRTFB MTCL2 MTMR4 MTMR6 MTMR9 MTX3 MYOCD NCAM2 NDST1 NECTIN1 NEDD4 NEO1 NFAT5 NOVA2 NPR3 NR5A2 NSD3 NTRK2 OAS2 OLFM3 PABPC4L PALM2AKAP2 PANK3 PBRM1 PCDH12 PCDH18 PCDH7 PDE2A PDE7B PDGFB PEG10 PHACTR2 PHTF2 PI15 PIK3R1 PKD2 PLCXD3 PPARA PPARGC1B PPM1L PPP1R16B PPP1R9A PRKX PRLR PROSER2 PRR11 PRTG PTAR1 PTCH1 PTGIS PTPRE PTPRG PUM1 QKI RAB8B RASSF9 RC3H2 REL RGS5 RNASEL RNF213 RNF24 RO60 RORA RSKR RTL6 RYBP SCAF11 SCAMP1 SCN3A SEC14L1 SEMA5A SERINC5 SERPINE1 SEZ6L SH3BGRL SH3PXD2B SHROOM4 SLC1A4 SLC25A36 SLC26A2 SLC36A1 SLC38A1 SLC45A3 SLC6A6 SLCO2B1 SLTM SMAD4 SMARCAD1 SNTB2 SP1 SP4 SPIN4 SPPL2A ST8SIA4 STEAP4 STK17B STON1 STOX2 STRN SULT1E1 TBC1D4 TBC1D9 TCF20 TCF4 TES TET2 TFDP2 TFEC TGFBR3 TM4SF1 TMEM170A TMEM170B TMEM267 TMT1A TOP2A TRAK2 TRIM32 TRIM4 TRIM52 TRIO TRPM6 TSPAN12 TTC28 TTC39B TXNDC16 VASH2 VCAN VGLL3 VPS13D WDFY2 WWC2 XIAP YES1 YIPF5 ZBED6 ZBTB20 ZBTB39 ZCCHC14 ZFHX3 ZFYVE26 ZKSCAN8 ZNF260 ZNF395 ZNF518B
